Paper: PMC6141234
Source: Rummagene, which extracts columns of genes from supplementary tables. Genes are given as human symbols even where the study used another organism, and not in the table's order.

Column: elife-37846-supp1.xlsx-High_conf_WT_BioID-PreyGene
Caption: Grandone et al., 2016, dwarfism, and polymicrogyria (Kheradmand Kia et al., 2012) (Figure 4a; **Supplementary file 1**)  Raw BioID and Immunoprecipitation Data.Compilation of all BioID and immunoprecipitation data for all BirA*-tagged constructs used in this study
Genes (36): VANGL1, ZC3H7A, PIK3R1, PPP2R5E, DNAJA2, DVL2, GSK3A, PPP6R1, L3MBTL2, EDRF1, SMPD4, DPCD, RGPD6, KANK2, DLG5, TTI1, KIAA0753, IARS2, NUDT19, TNPO2, PPP1R13B, RUVBL1, APC, CEP85, RTTN, FAM193A, WDCP, SH3GLB2, KIF3A, TRAF7, PDZRN3, SIRT2, SIRT1, VANGL2, RUVBL2, DNAJA1

Column: elife-37846-supp1.xlsx-High_conf_WT_FLAPG-IP-PreyGene
Genes (44): UFSP2, CAPN7, IFRD2, LAS1L, ARPC1A, GPN3, LRCH2, C1QBP, SEC16A, URB2, FBXO9, PDCD11, LSM12, CSNK2B, LCMT2, ZNF281, GTF3C2, RTTN, DHX57, INTS6, GTPBP6, ZC3H18, MRPL47, ARHGAP35, SLX9, WRAP53, MSTO1, ZMYM4, LSG1, MRPL4, ZMYM2, UBE2O, SCIN, NOL9, SUGP2, DDX27, ESRRA, VPS41, PIAS1, YTHDC2, PSMB5, MRPL24, DHX37, AGTPBP1

Column: elife-37846-supp1.xlsx-All_High_conf_BioID-PreyGene; elife-37846-supp1.xlsx-Comparison_BioID_WT_mut-Unnamed_0
Genes (46): WASHC4, NUDT19, GSK3A, DNAJA2, SMG5, OFD1, KANK2, FAM193A, ALMS1, PPP1R13B, NEMP1, IARS2, PIK3R1, RTTN, TNPO2, TRAF7, SH3GLB2, PDZRN3, ZC3H7A, TTI1, DNAJA1, L3MBTL2, NRDC, VANGL1, LZTS2, PPP6R1, RUVBL1, RUVBL2, DLG5, VANGL2, DPCD, WDCP, APC, KIF3A, RGPD6, PPP2R5E, SIRT2, DVL2, SIRT1, SMPD4, KIAA0753, DIS3L, EDRF1, CEP85, TRIM26, MCM3AP

Column: elife-37846-supp1.xlsx-All_High_conf_FLAG-IP-PreyGene
Genes (59): ZC3H18, RBM5, IFRD2, SCIN, RBM28, CAPN7, MRPL4, GTPBP6, ESRRA, ZCCHC3, LAS1L, DHX57, GPN3, MRPL47, LSG1, INTS6, YTHDC2, RTTN, ARPC1A, ZMYM4, WRAP53, AKAP8, LCMT2, AGTPBP1, DDX56, PDCD11, FBXO9, UBE2O, DDX27, PIAS1, SEC16A, CEBPZ, ZC3H4, UTRN, C1QBP, SUGP2, NOC3L, URB2, MBNL1, ARHGAP35, CSNK2B, SLX9, LRCH2, XRN1, LSM12, UTP18, NOL9, MSTO1, POLR2I, DHX37, MRPL24, ZMYM2, GTF3C2, VPS41, UFSP2, P4HA1, HSPA1L, PSMB5, ZNF281

Column: elife-37846-supp1.xlsx-Comparison_FLAG-IP_WT_mut-Unnamed_0
Genes (56): RTTN, LSM12, GPN3, ARHGAP35, ZNF281, VPS41, SEC16A, LRCH2, PDCD11, RBM28, RBM5, UTP18, HSPA1L, CEBPZ, INTS6, CSNK2B, UTRN, GTF3C2, PIAS1, LAS1L, AGTPBP1, CAPN7, NOL9, AKAP8, UBE2O, UFSP2, DDX56, ZMYM4, FBXO9, ZMYM2, ZC3H4, ZC3H18, XRN1, IFRD2, NOC3L, P4HA1, SLX9, PSMB5, ARPC1A, MBNL1, C1QBP, YTHDC2, LSG1, POLR2I, LCMT2, DDX27, DHX57, DHX37, GTPBP6, ZCCHC3, MSTO1, URB2, ESRRA, SCIN, WRAP53, SUGP2
